Source: Rummagene, which extracts columns of genes from supplementary tables. Genes are given as human symbols even where the study used another organism, and not in the table's order.

Genes (10): ACADM, ANLN, CEACAM5, CORO2A, ESM1, GPRC5A, LAMC2, PCDH7, SERPINB5, SFN
Column: ijms-26-03936.nxml-Table_A1-Gene

Genes (9): ACADM, ANLN, CORO2A, GPRC5A, LRP8, PCDH7, SDR16C5, SERPINB5, SFN
Column: ijms-26-03936.nxml-Table_A2-Gene; ijms-26-03936.nxml-Table_A2-Gene_1

Paper: PMC12071644
